Source: Rummagene, which extracts columns of genes from supplementary tables. Genes are given as human symbols even where the study used another organism, and not in the table's order.

Genes (25): BRAF, CAMK2D, CDC40, CDR2, DDR2, ELL, FGF14, GRM7, GYG1, HECW2, KIF14, KLHL1, NF1, OPHN1, PRKCB, SALL1, SAP130, SEPSECS, SLC4A4, SPATA16, STT3B, UHRF1, VEGFA, VPS53, WASF1
Column: 12917_2025_5108_MOESM1_ESM.xlsx-Tabelle1-Gene

Genes (76): ABL1, ALX3, AP1S2, APC2, ARHGEF2, BMP4, CALCRL, CCM2, CCM2L, CCNQ, CDK10, CHST11, CTNNA2, DLX5, ELMO2, EPHB4, FADD, FLT4, FRAS1, GATA6, GJC2, GLMN, GNAQ, HSPA9, IL6, KIF2A, KIF5C, KRAS, KRIT1, LAMC3, MACF1, MAP3K20, MAST1, MBTPS2, MEF2C, MEIS2, MKKS, MNX1, NFIA, NKX2-5, NKX2-6, NSDHL, PAX3, PDCD10, PIEZO1, PIK3CA, PPP1R12A, RASA1, RBM10, SALL1, SEM1, SMAD4, SMG9, SMO, SPATA16, SRD5A3, STAMBP, STK4, STRA6, TBX1, TEK, THOC6, TMX2, TP63, TUBA8, TUBB, TUBB2A, TUBB2B, TUBB3, TUBG1, VEGFC, WASHC5, WDR4, WDR62, WNT10B, ZIC3
Column: 12917_2025_5108_MOESM3_ESM.xlsx-Candidate_Arnold-chiari_malf-Gene_symbol

Genes (594): AAAS, ABCA1, ABCA12, ABCA2, ABCA3, ABCB11, ABCB4, ABCB6, ABCC2, ABCC6, ABCC8, ABCC9, ABCD1, ABCD4, ABCG5, ABCG8, ACTL6B, ACTN1, ACY1, ADARB1, ADIPOQ, AHCY, ALDH3A2, ALG1, ALG11, ALG12, ALG13, ALG2, ALG3, ALG6, ALG8, ALG9, ALKBH8, ANO6, AP2A2, AP2M1, APOA1, APOA2, APOL2, APOL4, APP, ARHGEF2, ATP6AP1, ATP6AP2, ATP6V0A2, ATXN1, AVP, AVPR1A, AVPR1B, AVPR2, B4GALT1, BACE1, BCL11A, BCL11B, BCL2L2, BCL2L2-PABPN1, BDNF, BPTF, BRAF, BRAT1, BRPF1, BSG, CABP4, CACNA1B, CAD, CALM1, CALM2, CALM3, CAMK2G, CAMK4, CAV3, CBL, CBX2, CCNK, CD36, CDH11, CDK13, CDK8, CDKN2A, CFTR, CHD3, CHI3L1, CLTC, CNOT2, CNOT3, COCH, COG1, COG2, COG4, COG5, COG6, COG7, COG8, COL1A1, COL6A1, COL7A1, COMT, CP, CREBBP, CRY1, CTNNB1, CTSC, CYP11A1, CYP11B1, CYP11B2, CYP17A1, CYP19A1, CYP1B1, CYP21A2, CYP24A1, CYP26B1, CYP26C1, CYP27A1, CYP27B1, CYP2R1, CYP2U1, CYP4F22, CYP7B1, DAOA, DCAF17, DDOST, DDX3X, DDX6, DEAF1, DERL1, DERL2, DERL3, DFFB, DHDDS, DHPS, DHX30, DHX37, DISC1, DLG4, DLL1, DMD, DOCK3, DOLK, DPAGT1, DPM1, DPM2, DPM3, DRD3, DRD4, DRD5, DYNC1I2, DYSF, EBP, EDNRB, EIF3F, EP300, EPHB2, EPHX2, ERLEC1, ERLIN1, ERLIN2, EZR, FAM50A, FAR1, FARSB, FBXL3, FBXO11, FCSK, FDFT1, FDX1, FDX2, FDXR, FGD1, FGF2, FGFR2, FHL1, FKBP10, FKBP5, FKBP8, FLI1, FLNA, FMO3, FN1, FOXP2, FUT8, FYN, FZD6, G6PC3, GABBR2, GALNT2, GAPDH, GATA1, GCK, GCKR, GCLC, GCLM, GEMIN4, GFI1B, GGCX, GGT1, GHR, GJA1, GJA5, GJB6, GNAO1, GNB5, GP1BA, GP1BB, GP6, GP9, GPS2, GRIA2, GRIA3, GRIA4, GRIN1, GRIN2A, GRM7, GSS, HAAO, HDAC1, HDAC3, HDC, HECW2, HEPH, HK1, HMGB1, HSP90AA1, HSP90AB1, HSPA1A, HSPA2, HTR2A, HTRA1, HTT, IGFBP3, IKBKG, INPP5E, INTS1, INTS8, IQSEC1, IRF2BPL, ITGA2B, ITGB3, ITGB4, KCNA1, KCNJ11, KDM3B, KDM6B, KEAP1, KRAS, KYNU, LAMB1, LDLR, LMNA, LMX1B, LNPK, LRRK2, MAGT1, MAOA, MAP2K1, MAPK8IP3, MAT1A, MC2R, MDM2, MECP2, MED12, MED13, METTL5, MFSD2A, MGAT2, MINAR1, MINAR2, MMP1, MOGS, MPDU1, MPI, MRE11, MTHFR, MTHFS, MTOR, MYC, MYH9, NACC1, NADSYN1, NBEAL2, NCOA3, NCOR1, NCOR2, NDC1, NF1, NFASC, NGLY1, NKAP, NOS1, NOVA2, NR5A1, NRAS, NTNG2, NUMA1, NUP107, NUP133, NUP153, NUP155, NUP160, NUP188, NUP205, NUP210, NUP214, NUP35, NUP37, NUP42, NUP43, NUP50, NUP54, NUP58, NUP62, NUP85, NUP88, NUP93, NUP98, NUS1, OPLAH, OS9, OTUD6B, P2RY12, PAK1, PCNA, PDGFRB, PEX1, PEX10, PEX11B, PEX12, PEX13, PEX14, PEX16, PEX19, PEX2, PEX26, PEX3, PEX5, PEX6, PEX7, PGM1, PHF21A, PHF6, PIGK, PIGU, PLA2G6, PLAA, PLAU, PLCD1, PLOD3, PLP1, PMM2, PMPCA, PNPLA6, POLA1, POLR2A, POM121, POM121C, POMC, POMT1, POR, PPIL1, PPM1D, PPP1CB, PPP1R17, PPP2CA, PRKACA, PRKACG, PRNP, PRUNE1, PSMA1, PSMA2, PSMA3, PSMA4, PSMA5, PSMA6, PSMA7, PSMA8, PSMB1, PSMB10, PSMB11, PSMB2, PSMB3, PSMB4, PSMB5, PSMB6, PSMB7, PSMB8, PSMB9, PSMC1, PSMC2, PSMC3, PSMC4, PSMC5, PSMC6, PSMD1, PSMD10, PSMD11, PSMD12, PSMD13, PSMD14, PSMD2, PSMD3, PSMD4, PSMD5, PSMD6, PSMD7, PSMD8, PSMD9, PSME1, PSME2, PSME3, PSME4, PSMF1, PTEN, PTGS2, PTPN23, PUS7, RAB11B, RAB39B, RAC3, RAD50, RAE1, RALGAPA1, RANBP2, RASGRP2, RB1, RBM12, RERE, RFT1, RHAG, RIC1, RIMS2, RLIM, RNF185, RNF5, RORA, RPS27A, RRM1, RSPO4, RSRC1, RTN4R, RUNX1, SAMD9L, SARS1, SCAPER, SCN4A, SCN5A, SCN9A, SEC13, SEC31A, SEH1L, SEL1L, SELENON, SEM1, SERPINE1, SGCG, SHANK3, SHOC2, SIN3A, SKI, SLC11A2, SLC12A1, SLC12A3, SLC12A6, SLC16A1, SLC17A5, SLC17A8, SLC1A1, SLC1A3, SLC20A2, SLC22A12, SLC22A5, SLC24A1, SLC24A4, SLC24A5, SLC26A2, SLC26A3, SLC26A4, SLC27A4, SLC29A3, SLC2A1, SLC2A10, SLC2A2, SLC2A9, SLC33A1, SLC34A1, SLC34A2, SLC34A3, SLC35A1, SLC35A2, SLC35A3, SLC35C1, SLC35D1, SLC36A2, SLC39A4, SLC39A8, SLC3A1, SLC3A2, SLC40A1, SLC45A1, SLC4A1, SLC4A4, SLC5A1, SLC5A2, SLC5A5, SLC5A7, SLC67A1, SLC6A14, SLC6A18, SLC6A19, SLC6A2, SLC6A20, SLC6A3, SLC6A4, SLC6A5, SLC7A7, SLC7A9, SLC9A6, SLC9A7, SLC9A9, SLCO1B1, SLCO1B3, SLCO2A1, SLFN14, SLITRK1, SMAD2, SMAD3, SMPD4, SMTNL1, SNRPN, SOX6, SPOP, SPTBN4, SRD5A3, SRGAP3, SRY, SSR4, STAG2, STT3A, STT3B, SVBP, SYN1, SYN2, SYT1, TANC2, TBL1X, TBL1XR1, TBR1, TBXA2R, TBXAS1, TEAD2, TGFB1, TGFB2, TGFB3, TGFBR1, TGFBR2, TGM2, TMEM165, TMEM94, TMPRSS6, TMX2, TOM1, TP53, TPH2, TPMT, TPR, TRAPPC4, TRAPPC6B, TRIO, TRMT1, TRPS1, UBA52, UBB, UBC, UFC1, UGT1A1, UGT1A4, USP7, VAMP2, VARS1, VCP, VMA12, VMA22, VPS13A, WARS2, WASF1, WDR45B, WIPI2, XBP1, XYLT1, XYLT2, ZBTB11, ZDHHC9, ZMIZ1, ZMYM2, ZNF142, ZSWIM6
Column: 12917_2025_5108_MOESM3_ESM.xlsx-Candidate_Dysraphic_disorder-Gene_symbol

Genes (91): ABL1, ALX3, AP1S2, APC2, ARHGEF2, ATP7A, AXIN1, BMP4, CALCRL, CCM2, CCM2L, CCNQ, CDK10, CDX1, CDX2, CDX4, CHST11, COL18A1, CTNNA2, DLX5, ELMO2, EPB41L5, EPHB4, FADD, FLT4, FRAS1, GATA6, GJC2, GLMN, GNAQ, HSPA9, IL6, KDM6A, KIF2A, KIF5C, KRAS, KRIT1, LAMC3, LHX1, MACF1, MAP3K20, MAST1, MBTPS2, MEF2C, MEIS2, MESP1, MESP2, MKKS, MNX1, NFIA, NKX2-5, NKX2-6, NRARP, NSDHL, PDCD10, PIEZO1, PIK3CA, PPP1R12A, RASA1, RBM10, RIPPLY1, RIPPLY2, SEM1, SMAD4, SMG9, SMO, SPATA16, SRD5A3, STAMBP, STK4, STRA6, TBX1, TBX6, TEK, THOC6, TMED2, TMX2, TP63, TUBA8, TUBB, TUBB2A, TUBB2B, TUBB3, TUBG1, VANGL1, VEGFC, WASHC5, WDR4, WDR62, WNT10B, ZIC3
Column: 12917_2025_5108_MOESM3_ESM.xlsx-Candidate_Caudal_occipital_malf-Gene_symbol

Genes (84): ABL1, ALX3, AP1S2, APC2, ARHGEF2, BMP1, BMP4, CALCRL, CCM2, CCM2L, CCNQ, CDK10, CHST11, CTNNA2, DKK1, DLX5, ELMO2, EPAS1, EPHB4, FADD, FLT4, FRAS1, GATA6, GJC2, GLMN, GNAQ, HRAS, HSPA9, IL6, KIF2A, KIF5C, KRAS, KRIT1, LAMC3, LRP4, MACF1, MAP3K20, MAST1, MBTPS2, MEF2C, MEIS2, MKKS, MNX1, MTHFR, NFIA, NKX2-5, NKX2-6, NOTCH3, NSDHL, PAX3, PDCD10, PIEZO1, PIK3CA, PPP1R12A, RASA1, RBM10, SALL1, SEM1, SMAD4, SMG9, SMO, SPATA16, SRD5A3, STAMBP, STK4, STRA6, TBX1, TEK, THOC6, TMX2, TP63, TUBA8, TUBB, TUBB2A, TUBB2B, TUBB3, TUBG1, VEGFC, VIM, WASHC5, WDR4, WDR62, WNT10B, ZIC3
Column: 12917_2025_5108_MOESM3_ESM.xlsx-Candidate_Chiari-like-malf-Gene_symbol

Genes (184): ACHE, ACKR3, ADCYAP1R1, ADM, ADORA2A, AHI1, AKT3, AMH, AMHR2, ANGPT1, ANKRD13A, ANKRD13B, ANKRD13D, AP2A1, AP2A2, AP2B1, AP2M1, AP2S1, APELA, APLN, APOE, APP, AQP4, ARC, ARF1, ARR3, ARRB1, ARRB2, ATAD1, ATXN2, BAG6, BUB1B, CACNG2, CACNG3, CACNG4, CACNG5, CACNG7, CACNG8, CALCA, CALCRL, CALY, CAV1, CAV3, CCDC88C, CCND2, CD36, CD63, CD81, CD9, CEACAM1, CFAP43, CLCN7, CLTA, CLTB, CLTC, CNTN2, CSF1R, CXCL8, CXCR1, CXCR2, DKK1, DLG4, DNM1, DNM2, DNM3, DRD2, DRD3, DRD4, DVL2, EGF, EGFR, EP300, EPS15, EZR, FANCB, FAS, FCER1G, FGFR2, FKRP, FKTN, FLOT1, FMR1, FZD2, FZD4, FZD5, GHR, GRB2, GREM1, GRIA1, GRK2, GRK3, GRK4, GSG1L, GTF2H2, HAT1, HPCA, HTR1B, HTR2B, HYDIN, IDS, IGF1, IL6, INSR, ITGB1, ITGB2, ITGB3, KAT2A, KAT2B, KAT7, L1CAM, LAPTM4B, LARGE1, LDLRAP1, LGALS3, LILRB1, LILRB4, LRP1, LRPAP1, LRRK2, LRRTM2, MAGI2, MAPT, MKLN1, MPDZ, MTMR2, MX1, MX2, NAA10, NECAB2, NEDD4, NRG1, NTF3, NUMB, OPHN1, P4HB, PCSK9, PICALM, PICK1, PIK3R2, PLCG2, POMT1, POMT2, POR, PPARG, PRKCA, PRKCB, PRKCG, PTBP1, PTPRQ, RAB31, RAB5A, RAMP1, RAMP2, RAMP3, RIN3, ROR1, ROR2, RSPO1, SAG, SCRIB, SCYL2, SDCBP, SELE, SFRP4, SMARCB1, SMC5, SNAP25, SNCA, SNX1, SYK, TBC1D5, TFRC, TGFB1, TGFB2, TNF, TRIM71, UBQLN2, USP46, VEGFA, WDR54, WDR81, WNT3A, WNT5A, ZIC3
Column: 12917_2025_5108_MOESM3_ESM.xlsx-Candidate_intern_Hydrocephalus-Gene_symbol

Genes (32): AHI1, ARL13B, ATP7A, B9D1, CC2D2A, CEP104, CEP120, CEP290, CEP41, COL18A1, CPLANE1, CSPP1, INPP5E, KATNIP, KIAA0586, KIF7, LAMC3, MKS1, NPHP1, OFD1, PDE6D, RPGRIP1L, TCTN1, TCTN2, TCTN3, TMEM138, TMEM216, TMEM231, TMEM237, TMEM67, TTC21B, ZNF423
Column: 12917_2025_5108_MOESM3_ESM.xlsx-Candidate_occip_encephalocels-Gene_symbol

Genes (97): AK2, AMELX, AMMECR1, AMPD2, ARNT2, ATAD3A, ATP7A, CASK, CDK5, CDKN1C, CEP55, CHMP1A, CLP1, COASY, COL18A1, CPLANE1, DCDC2, DHCR7, DKC1, ENAM, EXOSC3, EXOSC8, EXOSC9, FGF10, FGFR1, FGFR2, FLNB, FOXC1, GATA6, GDF5, GLI1, GSC, INTS8, JAG1, KAT6B, LAMA2, LAMC3, LHCGR, LMBR1, LNPK, MAST1, MBTPS2, MUSK, NPHP1, NR0B1, OFD1, OPHN1, OXR1, PAX6, PAX8, PCLO, PDX1, PEX1, PI4KA, PITX2, PMPCA, POLD1, POLE, PORCN, PTF1A, PTPRF, RARB, RARS2, RFX6, ROR2, RPSA, RSPO2, RUNX2, SAMD9, SEPSECS, SIX6, SLC25A24, SLC38A8, SLC6A4, SLC6A8, SOX2, STRA6, TBC1D23, TBX1, TBX15, TBX4, TMEM67, TOE1, TSEN15, TSEN2, TSEN34, TSEN54, TTC21B, TUBA8, UBR1, VLDLR, VPS51, VPS53, VRK1, WNT7A, ZBTB16, ZNF423
Column: 12917_2025_5108_MOESM3_ESM.xlsx-Candidate_occip_hypoplasia-Gene_symbol

Genes (54): AFP, ALDH1A2, APOB, APOE, BHMT2, BMP4, BRCA1, CCL2, CELSR1, CFL1, CGB3, CHKA, CUBN, CYP26A1, DHFR, FOLH1, FUZ, FZD3, GCKR, GPR161, GRHL3, HK1, IRF6, ISL1, ITPK1, LEPR, MTHFD1, MTHFR, MTR, MTRR, NAT1, NNMT, NOS3, PAPPA, PAX3, PCMT1, PCYT1A, PDGFRA, PON1, PRKCA, PRKCB, PTCH1, PTK7, SCRIB, SLC19A1, SLC2A1, TBXT, TNIP1, TP53, TRDMT1, TXN2, UCP2, VANGL1, VANGL2
Column: 12917_2025_5108_MOESM3_ESM.xlsx-Candidate_spina_bifida-Gene_symbol

Genes (140): ABCC2, ACTL6A, ACTL6B, ADARB1, AKT1, AR, ASAH1, ASCC1, ASCL1, ATP7A, BAG3, BICD2, BSCL2, CHCHD10, CHRD, CLN8, DAAM2, DAB1, DARS1, DARS2, DBX1, DCC, DCTN1, DLL1, DLL4, DMRT3, DNAJB2, DPYSL2, DRAXIN, DRD3, DRGX, DYNC1H1, DYNC2H1, EED, ERCC2, EVX1, EXOSC8, FBXO38, FOXB1, FOXN4, GARS1, GATA2, GBX1, GDF11, GDF7, GDNF, GIGYF2, GLI2, GLI3, GSX1, GSX2, HOXB8, HOXC10, HOXD10, HSPB8, IFT172, IGHMBP2, INTU, ISL1, ISL2, JARID2, KCNK18, LBX1, LHX1, LHX3, LHX5, LHX9, LMO4, LOXL3, LRP8, MDGA1, MDGA2, MED12, MNX1, MPST, MTOR, NEFL, NEUROG3, NF1, NKX2-2, NOG, NOTCH1, NPFF, OLIG2, OLIG3, PAX6, PBX3, PDGFD, PHGDH, PIK3CA, PKD1, PKD2, PLEKHG5, PLXDC1, PROX1, PTBP2, PTCH1, PTN, PTPRS, REEP1, RELN, RFX4, ROBO2, SCYL1, SCYL3, SERF1A, SERF1B, SHH, SIGMAR1, SLC5A7, SLIT2, SMN1, SMN2, SMO, SOX1, SOX11, SOX12, SOX13, SOX4, SOX6, SRD5A1, SUFU, SUZ12, TAL1, TMPRSS5, TONSL, TRIP4, TRPV4, TULP3, UBA1, UNCX, VAPB, VIT, VLDLR, VRK1, VSTM5, WNT1, WNT3A, ZC4H2, ZPR1
Column: 12917_2025_5108_MOESM3_ESM.xlsx-Candidate_spinal_dysraphism-Gene_symbol

Genes (905): ABL1, ACVR1, ACVR1B, ACVR2A, ACVR2B, ACVRL1, ADCY2, AGRP, AGTR1, AGTR2, AGTRAP, AHR, AHRR, AIMP2, AIRE, ALDH4A1, ALG2, ALX3, AMH, AMHR2, ANKFN1, AP1S1, AP1S2, AP2S1, APAF1, APC2, APOA2, APOC2, AQP2, AR, ARHGEF2, ARNT, ARNT2, ASCL1, ASCL2, ASCL3, ASCL4, ASCL5, ATP6AP1, ATP8A1, ATP9A, ATP9B, ATXN1, ATXN7, AVP, AZU1, B3GALT6, BAMBI, BBC3, BCKDHA, BCKDHB, BCL11B, BCL3, BCL6, BCL6B, BECN2, BHLHA9, BIRC5, BLK, BMP2, BMP4, BMP5, BMP6, BMPR1A, BMPR1B, BMPR2, BPNT2, BRCA1, BRMS1, BRMS1L, BSX, C8B, CALCRL, CAMK1, CAMK2A, CAMK2B, CAMK2D, CAMK2G, CAMK2N2, CAMK4, CAPN2, CASC3, CASP1, CASP10, CASP2, CASP4, CASP6, CAV1, CCM2, CCM2L, CCN2, CCNQ, CCNT1, CD74, CDC40, CDC5L, CDON, CDX1, CDX2, CDX4, CELA1, CFP, CHD7, CHST11, CHST6, CIITA, CITED2, CLCN2, CLEC10A, CLEC11A, CLEC17A, CLEC18C, CLEC1A, CLEC2B, CLEC3A, CLEC4D, CLEC4F, CLEC5A, CLECL1, CLOCK, CLP1, CNBP, COL11A1, COL17A1, COL1A1, COL1A2, COL2A1, COL5A1, COL5A2, CPHXL, CR1, CRABP2, CREB1, CREB3L1, CREBBP, CRYAB, CSNK2A1, CTLA4, CTR9, CTSD, CTSE, CTSF, CTSK, CTSL, CTSO, CTSS, CTSV, CXCR3, CXXC5, CYB5R3, CYCS, CYP11B2, DBT, DCN, DDR2, DDRGK1, DHX36, DHX9, DIO2, DKK1, DLL1, DLX3, DLX5, DNM2, DPRX, DSPP, DUXA, DUXB, DYNLL1, DYNLL2, ECM1, EDNRB, EFNA1, EGR1, EGR2, ELANE, ELL, ELL2, ELL3, ELMO2, ENG, ENPP1, EP300, EPAS1, EPCAM, EPHB4, EXOSC9, EXT2, F2, F2R, F5, FADD, FANK1, FAS, FASLG, FCER1G, FCER2, FCGR2B, FEZF2, FGF10, FGFR2, FGFR3, FLI1, FLNA, FLT4, FLYWCH1, FNDC10, FNDC4, FNIP1, FOXB2, FOXC1, FOXC2, FOXE3, FOXF2, FOXL2, FRAS1, FSD1, FZD5, G6PC1, GAA, GAL, GALR1, GALR2, GALR3, GANAB, GATA2, GATA3, GATA5, GATA6, GBA1, GCK, GDF2, GDF5, GFI1B, GGTLC1, GH1, GHR, GJC2, GLB1, GLI1, GLI3, GLIS1, GLIS2, GLMN, GNA11, GNAQ, GP1BA, GPD2, GRHL2, GRHL3, GRHPR, GRIA2, GRIN1, GRIN2A, GRIN2B, GSN, GTF2A1, GTF2A2, GTF2B, GTF2E1, GYG1, GZMK, HAMP, HCFC1, HDAC1, HES5, HESX1, HEXB, HFE, HIF1A, HIPK1, HIPK2, HIVEP1, HIVEP2, HIVEP3, HJV, HLA-DMA, HLA-DMB, HLA-DOA, HLA-DOB, HLA-DPA1, HLA-DPB1, HLA-DQA1, HLA-DQA2, HLA-DQB1, HLA-DQB2, HLA-DQB3, HLA-DRA, HLA-DRB1, HMGA1, HNF1A, HNF1B, HNF4A, HOXB9, HOXC13, HOXD13, HR, HRAS, HSD11B2, HSD17B10, HSD3B2, HSF1, HSF4, HSFX3, HSPB1, HTATSF1, IDS, IER5, IFI16, IFNB1, IFNG, IFNGR1, IGBP1, IGF2, IGF2BP2, IGFBP4, IGFBP5, IHH, IK, IL10, IL11, IL18, IL1R1, IL1R2, IL1RAPL2, IL1RN, IL2, IL23A, IL2RA, IL33, IL4, IL6, INHBA, INPP4A, INPP4B, INPP5B, INSM1, IRF2, IRF3, IRF4, IRF5, IRF6, IRF7, IRF8, IRF9, IRS1, IRS2, JAK2, KCNJ11, KIF1B, KIF22, KIF2A, KIF5C, KLF1, KLF11, KLF14, KLF18, KLF2, KLF4, KLRC1, KLRC2, KLRC3, KLRC4, KLRK1, KRAS, KRIT1, KRT1, KRT2, KRT3, KRT33B, KRT34, KRT4, KRT5, KRT6A, KRT6B, KRT6C, KRT7, KRT71, KRT72, KRT73, KRT74, KRT75, KRT76, KRT77, KRT78, KRT79, KRT8, KRT80, KRT81, KRT82, KRT83, KRT84, KRT85, KRT86, LAMC3, LAMTOR5, LEO1, LGMN, LHCGR, LHX1, LHX2, LIF, LIFR, LIPC, LITAF, LMBR1, LRP5, LRPPRC, LRRFIP1, MAF, MAGOHB, MAN2A1, MAP3K20, MAPK8IP1, MARCHF1, MARCHF2, MARCHF8, MAS1, MAST1, MAT1A, MAT2A, MAVS, MAX, MBTPS2, MCCC2, MED1, MED12, MED25, MEF2C, MEIS1, MEIS2, MEN1, MGAT2, MITF, MKKS, MMP12, MMP13, MNX1, MOCOS, MSGN1, MSR1, MSX1, MSX2, MT3, MTHFR, MTNR1B, MTOR, MTR, MTRR, MUC15, MYC, MYF5, MYH10, MYH9, MYL1, MYL3, MYPOP, NAGA, NCAPH, NCF2, NEK1, NEU1, NEUROD1, NEUROD4, NF2, NFATC1, NFATC2, NFATC3, NFIA, NFIB, NFIC, NFIX, NFKB1, NFKB2, NFXL1, NGFR, NHLH1, NKAP, NKX1-2, NKX2-1, NKX2-2, NKX2-5, NKX2-6, NKX3-1, NKX6-1, NLRC4, NMI, NODAL, NOG, NOTCH3, NR1D1, NR1H4, NR2E1, NR2E3, NR2F2, NR3C2, NR4A1, NR4A3, NRL, NSDHL, NT5C2, OCA2, ONECUT3, OPRK1, OPRM1, OSM, OSR2, OTUD7B, PADI2, PAF1, PAPSS2, PAX2, PAX3, PAX4, PAX6, PCNT, PCSK4, PDCD10, PDX1, PERP, PFKM, PGC, PHF6, PHKA2, PHOX2B, PI4K2A, PI4K2B, PIEZO1, PIK3C3, PIK3CA, PIK3R4, PIKFYVE, PILRB, PIP4K2A, PIP4K2B, PIP4K2C, PIP4P1, PIP4P2, PITX2, PITX3, PKNOX1, PLG, PMAIP1, PMF1, POLR2A, POLR2B, POLR2C, POLR2D, POLR2E, POLR2F, POLR2G, POLR2H, POLR2I, POLR2J, POLR2J2, POLR2J3, POLR2K, POLR2L, POLR2M, POMC, POU2F1, POU4F2, PPARG, PPP1R12A, PPP1R13L, PPP1R17, PPP1R3A, PPP3R1, PRDM12, PRDX1, PRDX5, PRKAR1A, PRKAR2A, PRKAR2B, PRKCB, PRKCQ, PRKG2, PROX1, PRPF6, PSMA2, PSMA3, PSMA4, PSMA6, PSMA8, PSMB10, PSMB11, PSMB2, PSMB3, PSMB5, PSMB8, PSMB9, PTF1A, PTH, PTPN1, PTPN11, PTPN2, PTPN20, PTPN21, PTPN4, PTPRD, PTPRE, PTPRH, PTPRM, PTPRN, PYCARD, RAB23, RAB7A, RABGGTA, RABGGTB, RARA, RARG, RASA1, RAX, RAX2, RBCK1, RBM10, RBM8A, RBMX, RECQL5, RELA, RELB, REST, RETN, RFX3, RFX5, RFX6, RFXANK, RFXAP, RHOXF2B, RIIAD1, RING1, RNASEL, RNF34, RORB, RPAP1, RPAP2, RPE65, RPTOR, RTF1, RXRA, SALL1, SAP130, SATB2, SAV1, SCN2A, SCN2B, SCRT1, SCRT2, SDHAF1, SEC23B, SEM1, SEMG2, SERPINB13, SERPIND1, SERPINE1, SERPINF2, SHOX, SHROOM4, SIRT1, SIX3, SIX5, SKI, SLC25A13, SLC26A2, SLC2A2, SLC30A8, SLC34A1, SLC34A3, SLC35C1, SLC3A1, SLC6A19, SLC7A9, SMAD2, SMAD3, SMAD4, SMAD6, SMAD7, SMARCA5, SMG9, SMN1, SMN2, SMO, SNAI2, SNAI3, SNAPC1, SNAPC2, SNAPC3, SNAPC4, SNAPC5, SNF8, SNIP1, SNRPB, SNRPD3, SNRPE, SNRPF, SNRPG, SNW1, SOX1, SOX10, SOX11, SOX2, SOX7, SOX8, SOX9, SP100, SP3, SP5, SP7, SP9, SPECC1L, SPIC, SPINK14, SPINK2, SPINK4, SPINK7, SPINK8, SPINK9, SPINT1, SPINT3, SPO11, SRD5A3, SRF, SRSF6, SSU72, SSU72L1, SSU72L2, SSU72L3, SSU72L4, SSU72L5, SSU72L6, ST18, STAMBP, STAT3, STAT6, STING1, STK4, STRA6, SUDS3, SURF1, TADA1, TADA2B, TAF1, TAF11, TAF12, TAF13, TAF1L, TAF3, TAF5, TAF7, TAF7L, TAF9B, TAT, TBP, TBR1, TBX1, TBX2, TCF7L2, TEAD1, TEK, TFAP2A, TFAP4, TFR2, TGFB2, TGFB3, TGFBI, TGFBR1, TGFBR2, TGFBR3, TGFBR3L, TGIF2, THAP1, THOC6, THRA, THRB, THSD8, TLR3, TMPRSS6, TMX2, TNF, TNNI2, TOP1, TOP2A, TOP2B, TP63, TPP2, TPSAB1, TPSB2, TRAF6, TRAFD1, TRIAP1, TRIP11, TRIP13, TRPS1, TRPV4, TUBA8, TUBB, TUBB2A, TUBB2B, TUBB3, TUBG1, TWIST1, TWIST2, UGT1A1, UHRF1, UQCRC2, UROD, USP11, USP16, USP2, USP9X, VAMP2, VAX1, VAX2, VDR, VEGFC, VENTX, VHL, VIM, VIPR1, VMAC, VWF, WASHC5, WDR4, WFS1, WNT1, WNT10B, WNT2, WNT3A, WNT7A, WNT8A, WT1, YBX1, YY1, ZBED1, ZBED2, ZBED3, ZBED4, ZBED5, ZBED6, ZBTB12, ZBTB39, ZBTB5, ZBTB6, ZC3H11A, ZC3H12A, ZC3H4, ZC3H6, ZC3H8, ZFAND2B, ZFAND4, ZFP36, ZGLP1, ZGPAT, ZIC3, ZIM3, ZKSCAN1, ZMAT2, ZMIZ1, ZMIZ2, ZMPSTE24, ZMYM1, ZMYM4, ZMYM5, ZMYND11, ZNF14, ZNF141, ZNF143, ZNF157, ZNF16, ZNF280A, ZNF354C, ZNF416, ZNF436, ZNF445, ZNF492, ZNF513, ZNF543, ZNF557, ZNF572, ZNF597, ZNF629, ZNF670, ZNF679, ZNF697, ZNF70, ZNF705B, ZNF705D, ZNF705G, ZNF713, ZNF716, ZNF723, ZNF727, ZNF729, ZNF732, ZNF735, ZNF750, ZNF77, ZNF784, ZNF8, ZNF845, ZNF860, ZNF878, ZNF883, ZSCAN21, ZSCAN5C
Column: 12917_2025_5108_MOESM3_ESM.xlsx-Candidate_Type_II_chiari_malf-Gene_symbol

Genes (9): FOLR1, FOLR2, FOLR3, PDGFRA, RARA, RARB, RARG, SLC19A1, SLC2A1
Column: 12917_2025_5108_MOESM3_ESM.xlsx-Candidate_Meningomyelocele-Gene_symbol

Genes (144): AARS1, ACO2, ADGRG1, AGTPBP1, AGTR2, AIFM1, APEX1, APTX, ARCN1, ATAD3A, ATAD3B, ATCAY, ATF5, ATP1A3, ATP7A, ATP8A2, ATXN2, ATXN7, B4GALT2, BRAT1, BRDT, BRF1, CA8, CACNA1A, CACNA2D2, CACNG2, CACNG7, CAMTA1, CASK, CBLN1, CC2D2A, CDK5, CDR2, CDR2L, CEND1, CEP55, CLP1, COQ8B, CRK, CRKL, CUX1, CXCR4, DAB2IP, DKC1, DLG4, DLL1, DNAJC3, DNMT1, EDDM3A, EGF, EMC1, EXOSC8, EZH2, FAIM2, FGF14, FMR1, FRMD4A, FYN, GABRA6, GBA1, GBX2, GLI1, GLI2, GPAA1, GPR37L1, GRID2, HERC1, HSPA5, IFT140, INTS8, ITM2B, ITPR1, KCNMA1, KIF14, KIF1A, KLHL1, KNDC1, LDB1, LHX1, LHX4, LHX5, LRRC4B, MAB21L1, MAP2K1, MAST1, MBD4, MPG, MTPN, MUTYH, NAGLU, NANOS1, NEUROD2, NFIB, NRXN1, NTHL1, OGDH, OGG1, OPHN1, OXR1, PCLO, PI4KA, PIGK, PLXNA2, PMPCA, PRNP, PROX1, PSMG1, PTEN, PTF1A, PTPN11, QARS1, RERE, RFC1, RNF216, RORA, RPGRIP1L, RTEL1, SCN8A, SERPINE2, SEZ6, SEZ6L2, SHH, SKOR2, SLC6A4, SMO, SMUG1, SPTBN2, SYNE1, TDG, TMEM67, TP53, TRNP1, TTBK2, TTC21B, TTLL1, UNG, UQCRQ, VLDLR, WDR73, WDR81, WHRN, WNT7A, ZNF365, ZNF423
Column: 12917_2025_5108_MOESM3_ESM.xlsx-Candidate_Cerebellar_dysplac-Gene_symbol

Paper: PMC12560442
